Paper: PMC9464600
Source: Rummagene, which extracts columns of genes from supplementary tables. Genes are given as human symbols even where the study used another organism, and not in the table's order.

Column: Table_1.xlsx-Sheet1-Genes_associated_with_cell_cycle_proliferation
Caption: Click here for additional data file
Genes (18): ANP32B, CCNE2, CDC20, CENPF, CKS1B, CKS2, ESCO2, H2AX, KIF22, MKI67, PMF1, RANBP1, SMC2, SMC4, SPC24, STMN1, TOP2A, TUBA1C

Column: Table_1.xlsx-Sheet2-Unnamed_1
Caption: Click here for additional data file
Genes (6): BAG6, CAMP, CYBB, LCN2, LTF, MMP8

Column: Table_1.xlsx-Sheet2-Unnamed_2
Caption: Click here for additional data file
Genes (5): C6orf47, CD177, MMP9, PADI4, S100A12

Column: Table_1.xlsx-Sheet2-Unnamed_4
Caption: Click here for additional data file
Genes (9): GBP5, IFI6, IFIT1, IFIT2, IFIT3, ISG15, LY6G5B, MX1, RSAD2

Column: Table_1.xlsx-Sheet2-Unnamed_5
Caption: Click here for additional data file
Genes (6): CCL3L1, CCL4L2, CXCL8, CXCR4, SIGLEC1, SIGLEC10

Column: Table_1.xlsx-Sheet3-Lists_of_genes_used_to_calculate_neutrophil_functional_scores
Caption: Click here for additional data file
Genes (207): ACACB, ACTN3, ADIPOQ, ADIPOR1, ADPGK, AKR1A1, AKT1, AKT2, ALDOA, ALDOB, ALDOC, APOD, ARPP19, ATF3, ATF4, BAD, BCKDK, BPGM, BRAT1, BRS3, C1QTNF1, C1QTNF12, C1QTNF3, CLK2, COX11, CPT1A, CREM, CRTC2, CRY1, DCXR, DDB1, DGAT2, DGKQ, DLAT, DUSP12, DYRK2, ENO1, ENO2, ENO3, ENPP1, EP300, EPM2AIP1, ERFE, ESRRB, FABP5, FAM3A, FAM3C, FBP1, FBP2, FOXA2, FOXK1, FOXK2, G6PC1, G6PC2, G6PC3, G6PD, GAA, GALM, GAPDH, GAPDHS, GCG, GCGR, GCK, GCKR, GDPGP1, GHRL, GNB3, GNMT, GOT1, GOT2, GPD1, GPI, GPLD1, GPT, GSK3A, GSK3B, H6PD, HECTD4, HK1, HK2, HK3, HMGB1, IGF1, IGF2, IGFBP3, IGFBP4, INPP5K, INPPL1, INS, INSR, IRS1, IRS2, KAT2A, KAT2B, KBTBD2, KCNJ11, KHK, LCMT1, LEP, LEPR, LRP5, MAEA, MAPK14, MDH1, MDH2, MIDN, MLYCD, MST1, MTCL2, MTOR, NCOA2, NISCH, NKX1-1, NLN, NPY1R, OAS1, OGT, OMA1, ONECUT1, PASK, PC, PCK1, PCK2, PDHA1, PDHA2, PDHB, PDK1, PDK2, PDK3, PDK4, PDX1, PER2, PFKFB1, PFKFB2, PFKL, PFKM, PFKP, PGAM1, PGAM2, PGK1, PGK2, PGM1, PGM2, PGM2L1, PGM5, PGP, PHKG2, PHLDA2, PIK3CA, PKLR, PKM, PMAIP1, POMC, PPARA, PPARD, PPARGC1A, PPP1CA, PPP1CB, PPP1R3A, PPP1R3B, PPP1R3C, PPP1R3D, PPP1R3E, PPP1R3F, PPP1R3G, PPP4R3B, PRKAA1, PRKN, PTH, PTPN2, RANBP2, RBP4, RGN, RORA, RORC, RUBCNL, SDHAF3, SDS, SELENOS, SERPINA12, SESN2, SIK1, SIRT1, SIRT7, SLC25A1, SLC25A10, SLC25A11, SLC25A12, SLC25A13, SLC35B4, SLC37A4, SLC39A14, SLC45A3, SORBS1, SORD, SRC, TFAP2B, TIGAR, TKTL1, TNF, TP53, TPI1, USF1, USP7, WDR5, WDTC1, ZMPSTE24

Column: Table_1.xlsx-Sheet3-Unnamed_1
Caption: Click here for additional data file
Genes (11): ALDOB, ENO4, GAPDH, GPI, HKDC1, PFKL, PGAM4, PGK1, PKLR, PKM, TPI1

Column: Table_1.xlsx-Sheet3-Unnamed_2
Caption: Click here for additional data file
Genes (40): ACACA, ACACB, ACAT1, ACAT2, ACOT12, ACSS1, ACSS2, ACYP1, ACYP2, AKR1B1, ALDH1B1, ALDH2, ALDH3A2, ALDH7A1, ALDH9A1, DLAT, DLD, GLO1, GRHPR, HAGH, HAGHL, LDHA, LDHAL6A, LDHAL6B, LDHB, LDHC, LDHD, MDH1, MDH2, ME1, ME2, ME3, PC, PCK1, PCK2, PDHA1, PDHA2, PDHB, PKLR, PKM

Column: Table_1.xlsx-Sheet3-Unnamed_3
Caption: Click here for additional data file
Genes (27): ALDOA, ALDOB, ALDOC, DERA, FBP1, FBP2, G6PD, GPI, H6PD, PFKL, PFKM, PFKP, PGD, PGLS, PGM1, PGM2, PRPS1, PRPS1L1, PRPS2, RBKS, RPE, RPEL1, RPIA, TALDO1, TKT, TKTL1, TKTL2

Column: Table_1.xlsx-Sheet3-Unnamed_4
Caption: Click here for additional data file
Genes (79): ABCD1, ACTN2, AK8, APOC3, ATP5F1B, ATP5PO, ATP7A, BDNF, BID, CCNB1, CDK1, CHCHD10, CIMAP2, COQ7, COQ9, COX4I1, COX5A, COX5B, COX6A2, COX7A2L, COX7C, CYC1, CYCS, DLD, DNAJC15, DNAJC30, FXN, GADD45GIP1, ISCU, MECP2, MLXIPL, MSH2, MTCH2, MYC, MYOG, NDUFA10, NDUFA12, NDUFA7, NDUFA8, NDUFAF1, NDUFB6, NDUFB8, NDUFB9, NDUFC2-KCTD14, NDUFS1, NDUFS2, NDUFS6, NDUFS8, NDUFV1, NDUFV2, NDUFV3, NUPR1, PARK7, PDE12, PDE2A, PGK1, PINK1, PPIF, RHOA, SDHA, SDHAF2, SDHC, SDHD, SHMT1, SLC25A36, SLC25A41, SNCA, STOML2, SURF1, TEFM, UQCC2, UQCC3, UQCR10, UQCRB, UQCRC1, UQCRFS1, UQCRHL, UQCRQ, VCP

Column: Table_1.xlsx-Sheet3-Unnamed_5
Caption: Click here for additional data file
Genes (22): ACO1, CS, DHTKD1, DLAT, DLST, FH, IDH2, IDH3A, IREB2, MDH1, MDH1B, MDH2, OGDH, PDHA1, PDHB, SDHA, SDHAF2, SDHB, SDHC, SDHD, SUCLA2, SUCLG1

Column: Table_1.xlsx-Sheet3-Unnamed_6
Caption: Click here for additional data file
Genes (1403): A3GALT2, A4GALT, AACS, AADAC, AASDH, ABCA1, ABCA2, ABCA3, ABCA4, ABCA7, ABCA8, ABCB11, ABCB4, ABCD1, ABCD2, ABCD3, ABCD4, ABCG1, ABHD1, ABHD12, ABHD12B, ABHD15, ABHD16A, ABHD16B, ABHD2, ABHD3, ABHD4, ABHD5, ABHD6, ABHD8, ABO, ACAA1, ACAA2, ACACA, ACACB, ACAD10, ACAD11, ACAD8, ACAD9, ACADL, ACADM, ACADS, ACADSB, ACADVL, ACAT1, ACAT2, ACBD3, ACBD5, ACER1, ACER2, ACER3, ACHE, ACLY, ACOT1, ACOT11, ACOT12, ACOT2, ACOT4, ACOT6, ACOT7, ACOT8, ACOX1, ACOX2, ACOX3, ACOXL, ACP6, ACSBG1, ACSBG2, ACSF2, ACSF3, ACSL1, ACSL3, ACSL4, ACSL5, ACSL6, ACSM1, ACSM2A, ACSM2B, ACSM3, ACSM4, ACSM5, ACSM6, ACSS1, ACSS2, ADGRF5, ADH1A, ADH1B, ADH1C, ADH4, ADH5, ADH6, ADH7, ADIPOQ, ADIPOR1, ADIPOR2, ADM, ADORA1, ADRA2A, ADTRP, AGAP2, AGK, AGMO, AGPAT1, AGPAT2, AGPAT3, AGPAT4, AGPAT5, AGPS, AGRN, AGT, AGTR1, AIG1, AJUBA, AKR1B1, AKR1B10, AKR1B15, AKR1C1, AKR1C2, AKR1C3, AKR1C4, AKR1D1, AKT1, AKT2, ALAS1, ALDH1A1, ALDH1A2, ALDH1A3, ALDH3A2, ALDH3B1, ALDH3B2, ALDH8A1, ALG1, ALG10, ALG10B, ALG11, ALG12, ALG13, ALG14, ALG2, ALG3, ALG6, ALG8, ALG9, ALK, ALKBH7, ALOX12, ALOX12B, ALOX15, ALOX15B, ALOX5, ALOX5AP, ALOXE3, ALPI, AMACR, AMBRA1, ANG, ANGPTL3, ANGPTL4, ANGPTL8, ANKRD1, ANXA1, AOAH, APOA1, APOA2, APOA4, APOA5, APOB, APOBEC1, APOBR, APOC1, APOC2, APOC3, APOC4, APOD, APOE, APOF, APOH, APOL1, APOL2, APOL4, APOL5, APOM, APP, APPL2, ARF1, ARF3, ARSA, ARV1, ASAH1, ASAH2, ASAH2B, ASPG, ASXL3, ATG14, ATM, ATP1A1, ATP5F1A, ATP5F1B, ATP6V1B1, ATP8B1, AUH, AVIL, AVP, AVPR1A, AWAT1, AWAT2, B3GALNT1, B3GALT1, B3GALT2, B3GALT4, B3GNT5, B4GALNT1, B4GALNT2, B4GALT3, B4GALT4, B4GALT5, B4GALT6, BAAT, BAX, BBS4, BCL11B, BCO1, BCO2, BDH2, BMP2, BMP5, BMP6, BMX, BPNT1, BPNT2, BRCA1, BSCL2, BTN2A1, C1QTNF2, C3, CACNA1H, CAPN2, CARM1, CAT, CAV1, CAV3, CBR1, CBR4, CCDC3, CCDC71L, CCL19, CCL21, CCN1, CCR7, CD19, CD36, CD74, CD81, CDC42, CDIPT, CDK4, CDS1, CDS2, CEACAM1, CEBPA, CEL, CEPT1, CERK, CERKL, CERS1, CERS2, CERS3, CERS4, CERS5, CERS6, CERT1, CES1, CES2, CES3, CES4A, CES5A, CETP, CFTR, CGA, CH25H, CHAT, CHD9, CHKA, CHKB, CHP1, CHPT1, CHRM5, CIDEA, CISH, CLCN2, CLN3, CLN6, CLN8, CLPS, CLPSL1, CLPSL2, CLU, CNEP1R1, CNR1, COQ2, CPNE1, CPNE3, CPNE6, CPNE7, CPS1, CPT1A, CPT1B, CPT1C, CPT2, CPTP, CRABP1, CRABP2, CRAT, CREB1, CREBBP, CREBL2, CREM, CRH, CRK, CRKL, CRLS1, CROT, CRPPA, CRTC3, CRYL1, CSF1R, CSNK1G2, CSNK2A1, CSNK2A2, CSNK2B, CTDNEP1, CTSA, CUBN, CWH43, CYB5R1, CYB5R2, CYB5R3, CYP11A1, CYP11B1, CYP11B2, CYP17A1, CYP19A1, CYP1A1, CYP1A2, CYP1B1, CYP21A2, CYP24A1, CYP26A1, CYP26B1, CYP26C1, CYP27A1, CYP27B1, CYP27C1, CYP2A13, CYP2A6, CYP2A7, CYP2B6, CYP2C18, CYP2C19, CYP2C8, CYP2C9, CYP2D6, CYP2D7, CYP2E1, CYP2F1, CYP2J2, CYP2R1, CYP2S1, CYP2U1, CYP2W1, CYP39A1, CYP3A4, CYP3A43, CYP3A5, CYP3A7, CYP46A1, CYP4A11, CYP4A22, CYP4F11, CYP4F12, CYP4F2, CYP4F22, CYP4F3, CYP4F8, CYP4V2, CYP51A1, CYP7A1, CYP7B1, CYP8B1, DAB2IP, DAGLA, DAGLB, DBI, DDHD1, DDHD2, DECR1, DECR2, DEGS1, DEGS2, DGAT1, DGAT2, DGAT2L6, DGKA, DGKB, DGKD, DGKE, DGKG, DGKH, DGKI, DGKK, DGKQ, DGKZ, DHCR24, DHCR7, DHDDS, DHH, DHRS11, DHRS13, DHRS2, DHRS3, DHRS4, DHRS9, DISP3, DKK3, DKKL1, DLD, DNAJC15, DNAJC19, DOLK, DOLPP1, DPAGT1, DPEP1, DPEP2, DPM1, DPM2, DPM3, EBP, EBPL, ECH1, ECHDC1, ECHDC2, ECHDC3, ECHS1, ECI1, ECI2, EDF1, EDN1, EDN2, EEF1A2, EFR3A, EFR3B, EGFR, EGR1, EHHADH, EIF6, ELOVL1, ELOVL2, ELOVL3, ELOVL4, ELOVL5, ELOVL6, ELOVL7, ENHO, ENPP2, ENPP6, ENPP7, EPHA8, EPHX1, EPHX2, EPHX3, ERFE, ERG28, ERLIN1, ERLIN2, ESR1, ESYT1, ESYT2, ESYT3, ETFA, ETFB, ETFBKMT, ETFDH, ETNK1, ETNK2, ETNPPL, F2, FA2H, FAAH, FAAH2, FABP1, FABP12, FABP2, FABP3, FABP4, FABP5, FABP6, FABP7, FABP9, FADS1, FADS2, FADS3, FADS6, FAM135A, FAM135B, FAM3A, FAR1, FAR2, FASN, FAXDC2, FBXW7, FDFT1, FDPS, FDX1, FDX2, FDXR, FGF1, FGF19, FGF2, FGF21, FGF23, FGFR3, FGFR4, FGR, FHL2, FIG4, FITM1, FITM2, FLT1, FLT3, FMC1, FMO5, FPR2, FSHB, FUCA1, FUT2, FUT3, FUT5, FUT6, FUT7, G0S2, G6PC1, G6PD, GAL, GAL3ST1, GAL3ST2, GAL3ST3, GAL3ST4, GALC, GALR2, GATA6, GBA1, GBA2, GBA3, GBGT1, GC, GCDH, GDE1, GDPD1, GDPD2, GDPD3, GDPD4, GDPD5, GFI1, GGPS1, GGT1, GGT5, GHSR, GIP, GK, GK2, GK5, GLA, GLB1, GLIPR1, GLT6D1, GLTP, GLYATL2, GM2A, GNB3, GNPAT, GOLM1, GPAA1, GPAM, GPAT2, GPAT3, GPAT4, GPC1, GPC2, GPC3, GPC4, GPC5, GPC6, GPCPD1, GPD1, GPD1L, GPER1, GPIHBP1, GPLD1, GPR31, GPS2, GPX1, GPX4, GPX5, GRHL1, GSTA1, GSTM1, GSTM2, GSTM4, GSTP1, GSTZ1, H6PD, HACD1, HACD2, HACD3, HACD4, HACL1, HACL2, HADH, HADHA, HADHB, HAO1, HAO2, HCAR2, HDAC3, HDHD5, HDLBP, HELZ2, HEXA, HEXB, HINT2, HMGCL, HMGCLL1, HMGCR, HMGCS1, HMGCS2, HNF4A, HPGD, HPGDS, HSD11B1, HSD11B2, HSD17B1, HSD17B10, HSD17B11, HSD17B12, HSD17B13, HSD17B14, HSD17B2, HSD17B3, HSD17B4, HSD17B6, HSD17B7, HSD17B8, HSD3B1, HSD3B2, HSD3B7, HSPG2, HTD2, HTR2A, HTR2B, HTR2C, HTRA2, HYCC1, HYCC2, IAH1, ID2, IDH1, IDI1, IDI2, IFNG, IGFBP7, IL1B, IL1RN, IL4, IMPA1, IMPA2, INPP1, INPP4A, INPP4B, INPP5A, INPP5B, INPP5D, INPP5E, INPP5F, INPP5J, INPP5K, INPPL1, INS, INSIG1, INSIG2, IP6K1, IP6K2, IP6K3, IPMK, IRS1, IRS2, ISYNA1, ITGB8, ITPKA, ITPKB, ITPKC, IVD, JAZF1, KBTBD2, KDSR, KIT, KPNB1, LACTB, LAMTOR1, LARGE1, LBR, LCAT, LCLAT1, LDAH, LDLR, LDLRAP1, LEP, LEPR, LGALS12, LGALS13, LGMN, LHB, LIAS, LIMA1, LIPA, LIPC, LIPE, LIPF, LIPG, LIPH, LIPI, LIPJ, LIPK, LIPM, LIPN, LIPT1, LMF1, LONP2, LPA, LPCAT1, LPCAT2, LPCAT3, LPCAT4, LPGAT1, LPIN1, LPIN2, LPIN3, LPL, LRAT, LRCOL1, LRP1, LRP10, LRP2, LRP5, LRP8, LSR, LSS, LTA4H, LTC4S, LYN, LYPLA1, LYPLA2, MACROH2A1, MALRD1, MAPK14, MAPK3, MBOAT1, MBOAT2, MBOAT4, MBOAT7, MBTPS1, MBTPS2, MCAT, MCEE, ME1, MECP2, MECR, MED1, MFSD2A, MGLL, MGST2, MGST3, MID1IP1, MIF, MLXIPL, MLYCD, MMAA, MMUT, MOGAT1, MOGAT2, MOGAT3, MORC2, MPDU1, MPPE1, MSMO1, MT3, MTM1, MTMR1, MTMR10, MTMR11, MTMR12, MTMR14, MTMR2, MTMR3, MTMR4, MTMR6, MTMR7, MTMR8, MTMR9, MTOR, MTTP, MVD, MVK, NAA40, NAAA, NAGA, NAPEPLD, NCEH1, NCOA1, NCOA2, NCOA6, NCOR1, NCOR2, NDUFAB1, NEU1, NEU2, NEU3, NEU4, NFE2L1, NFKB1, NFYA, NFYB, NFYC, NKX1-1, NKX2-1, NKX2-3, NOD2, NPAS2, NPC1, NPC1L1, NPC2, NR0B1, NR0B2, NR1D1, NR1D2, NR1H2, NR1H3, NR1H4, NR1I2, NR4A3, NR5A1, NR5A2, NSDHL, NSMAF, NUDT19, NUDT7, NUS1, OC90, OCRL, OLAH, OMA1, OPA3, OPN1LW, OPN1MW, OPN1MW2, OPN1SW, ORMDL1, ORMDL2, ORMDL3, OSBP, OSBPL10, OSBPL1A, OSBPL2, OSBPL3, OSBPL5, OSBPL6, OSBPL7, OSBPL8, OSBPL9, OXSM, P2RX1, P2RY12, P3R3URF, PAFAH1B1, PAFAH1B2, PAFAH1B3, PAFAH2, PAM, PANK2, PBX1, PC, PCCA, PCCB, PCK1, PCK2, PCSK9, PCTP, PCYT1A, PCYT1B, PCYT2, PDE3A, PDE3B, PDGFA, PDGFB, PDGFRA, PDGFRB, PDK1, PDK2, PDK3, PDK4, PDP1, PDP2, PDPR, PDSS1, PDSS2, PDXDC1, PDXP, PECR, PEDS1, PEMT, PER2, PEX11A, PEX13, PEX2, PEX7, PGAP1, PGAP2, PGAP3, PGAP4, PGP, PGS1, PHB2, PHOSPHO1, PHYH, PI4K2A, PI4K2B, PI4KA, PI4KB, PIAS4, PIBF1, PIGA, PIGB, PIGC, PIGF, PIGG, PIGH, PIGK, PIGL, PIGM, PIGN, PIGO, PIGP, PIGQ, PIGS, PIGT, PIGU, PIGV, PIGW, PIGX, PIGY, PIGZ, PIK3C2A, PIK3C2B, PIK3C2G, PIK3C3, PIK3CA, PIK3CB, PIK3CD, PIK3CG, PIK3IP1, PIK3R1, PIK3R2, PIK3R3, PIK3R4, PIK3R5, PIK3R6, PIKFYVE, PIP4K2A, PIP4K2B, PIP4K2C, PIP4P1, PIP4P2, PIP5K1A, PIP5K1B, PIP5K1C, PIP5KL1, PISD, PITPNA, PITPNB, PITPNM1, PITPNM2, PITPNM3, PLA1A, PLA2G10, PLA2G12A, PLA2G12B, PLA2G15, PLA2G1B, PLA2G2A, PLA2G2C, PLA2G2D, PLA2G2E, PLA2G2F, PLA2G3, PLA2G4A, PLA2G4B, PLA2G4C, PLA2G4D, PLA2G4E, PLA2G4F, PLA2G5, PLA2G6, PLA2G7, PLAA, PLAAT1, PLAAT2, PLAAT3, PLAAT4, PLAAT5, PLAGL2, PLB1, PLBD1, PLBD2, PLCB1, PLCB2, PLCB3, PLCB4, PLCD1, PLCD3, PLCD4, PLCE1, PLCG1, PLCG2, PLCH1, PLCH2, PLCL1, PLCL2, PLCXD1, PLCXD2, PLCXD3, PLCZ1, PLD1, PLD2, PLD6, PLEK, PLEKHA1, PLEKHA2, PLEKHA3, PLEKHA4, PLEKHA8, PLIN1, PLIN2, PLIN5, PLP1, PLPP1, PLPP2, PLPP3, PLPP4, PLPP5, PLPP6, PLPPR1, PLPPR2, PLPPR3, PLPPR4, PLPPR5, PLSCR1, PLSCR3, PLTP, PM20D1, PMVK, PNLIP, PNLIPRP1, PNLIPRP2, PNLIPRP3, PNPLA1, PNPLA2, PNPLA3, PNPLA4, PNPLA5, PNPLA6, PNPLA7, PNPLA8, PON1, PON2, PON3, PORCN, PPARA, PPARD, PPARG, PPARGC1A, PPM1L, PPP2CA, PPP2R1A, PPP2R5A, PPP4R3B, PPT1, PRDX6, PRKAA1, PRKAA2, PRKAB1, PRKAB2, PRKAG1, PRKAG2, PRKAG3, PRKAR2B, PRKCD, PRKCE, PRKD1, PRKD2, PRKD3, PRLH, PRLR, PROCA1, PROX1, PRPF19, PRXL2B, PSAP, PSAPL1, PTDSS1, PTDSS2, PTEN, PTGDS, PTGES, PTGES2, PTGES3, PTGIS, PTGR1, PTGR2, PTGR3, PTGS1, PTGS2, PTK2, PTK2B, PTPMT1, PTPN11, PTPN13, PTPRN2, PYURF, QKI, RAB14, RAB38, RAB4A, RAB5A, RAB7A, RACK1, RAN, RARRES2, RBP1, RBP2, RBP3, RBP4, RDH10, RDH11, RDH12, RDH13, RDH14, RDH16, RDH5, RDH8, REST, RETSAT, RFT1, RGL1, RGN, RHO, RLBP1, RORA, RORC, RPE65, RUBCN, RUBCNL, RUFY1, RXRA, SACM1L, SAMD8, SBF1, SC5D, SCAP, SCARB1, SCARF1, SCCPDH, SCD, SCD5, SCP2, SCP2D1, SCPEP1, SCT, SDC1, SDC2, SDC3, SDC4, SDR16C5, SDR42E1, SDR42E2, SEC14L2, SEL1L, SELENOI, SERAC1, SERINC1, SERINC2, SERINC3, SERINC4, SERINC5, SERPINA12, SERPINA3, SERPINA6, SESN2, SFTPB, SGMS1, SGMS2, SGPL1, SGPP1, SGPP2, SH3YL1, SHH, SIK1, SIN3A, SIN3B, SIRT1, SIRT2, SIRT3, SIRT4, SLA2, SLC16A1, SLC16A11, SLC22A13, SLC22A24, SLC22A4, SLC25A17, SLC27A1, SLC27A2, SLC27A3, SLC27A4, SLC27A5, SLC27A6, SLC35C1, SLC44A1, SLC44A2, SLC44A3, SLC44A4, SLC44A5, SLC45A3, SMARCD3, SMG1, SMPD1, SMPD2, SMPD3, SMPD4, SMPDL3B, SNAI1, SNAI2, SNX17, SOAT1, SOAT2, SOCS1, SOCS2, SOCS3, SOCS4, SOCS5, SOCS6, SOCS7, SOD1, SORBS1, SORL1, SOX9, SP1, SPHK1, SPHK2, SPNS2, SPP1, SPTLC1, SPTLC2, SPTLC3, SPTSSA, SPTSSB, SQLE, SRC, SRD5A1, SRD5A2, SRD5A3, SREBF1, SREBF2, ST3GAL1, ST3GAL2, ST3GAL4, ST3GAL5, ST3GAL6, ST6GALNAC3, ST6GALNAC4, ST6GALNAC5, ST6GALNAC6, ST8SIA1, ST8SIA2, ST8SIA3, ST8SIA4, ST8SIA5, ST8SIA6, STAR, STARD10, STARD3, STARD3NL, STARD4, STARD7, STAT5B, STOML2, STRA6, STS, STUB1, SULT1A1, SULT1A2, SULT1A3, SULT1A4, SULT1B1, SULT1E1, SULT2A1, SULT2B1, SULT4A1, SUMF1, SUMF2, SYNJ1, SYNJ2, TAMM41, TBL1X, TBL1XR1, TBXAS1, TECR, TECRL, TEK, TEX2, TGFB1, TGS1, TH, THEM4, THEM5, THNSL2, THRA, THRSP, TIAM2, TIPARP, TIPE3, TLCD3B, TM6SF2, TM7SF2, TMEM150A, TMEM38B, TMEM86B, TNF, TNFRSF1A, TNFRSF21, TPP1, TPRA1, TPTE, TPTE2, TREX1, TRIB3, TSKU, TSPO, TSPOAP1, TTC39B, TTC7A, TTC7B, TTPA, TTR, TWIST1, TXNRD1, TYRP1, TYSND1, UCP3, UGCG, UGT1A1, UGT1A3, UGT1A4, UGT1A7, UGT1A8, UGT1A9, UGT2A1, UGT2A2, UGT2B10, UGT2B11, UGT2B15, UGT2B17, UGT2B28, UGT2B4, UGT2B7, UGT8, UMOD, VAC14, VAPA, VAPB, VAV2, VAV3, VDR, VLDLR, WASHC1, WDTC1, WNT10B, WNT4, XBP1, YWHAH, ZBTB20, ZFP69, ZMPSTE24, ZNF202, ZPBP2

Column: Table_1.xlsx-Sheet3-Unnamed_7
Caption: Click here for additional data file
Genes (23): ADSS1, ASNS, ASNSD1, CAD, CPS1, CTPS1, CTPS2, GFPT1, GFPT2, GLS, GLS2, GLUD1, GLUL, GLYATL1, GLYATL1B, GMPS, MECP2, NIT2, NR1H4, PFAS, PHGDH, PPAT, SIRT4

Column: Table_1.xlsx-Sheet3-Unnamed_8
Caption: Click here for additional data file
Genes (58): AKR1C3, ALOX12, ALOX12B, ALOX15, ALOX15B, ALOX5, CBR1, CBR3, CYP2B6, CYP2C18, CYP2C19, CYP2C8, CYP2C9, CYP2E1, CYP2J2, CYP2U1, CYP4A11, CYP4A22, CYP4F2, CYP4F3, EPHX2, GGT1, GGT5, GGT6, GGT7, GPX1, GPX2, GPX3, GPX4, GPX5, GPX6, GPX7, HPGDS, JMJD7-PLA2G4B, LTA4H, LTC4S, PLA2G10, PLA2G12A, PLA2G12B, PLA2G1B, PLA2G2A, PLA2G2C, PLA2G2D, PLA2G2E, PLA2G2F, PLA2G3, PLA2G4A, PLA2G4B, PLA2G4E, PLA2G5, PLA2G6, PTGDS, PTGES, PTGES2, PTGIS, PTGS1, PTGS2, TBXAS1

Column: Table_1.xlsx-Sheet3-Unnamed_9; Table_1.xlsx-Sheet3-Unnamed_10
Caption: Click here for additional data file
Genes (132): AADAC, ABHD12, ABHD12B, ABHD16A, ABHD16B, ABHD2, ABHD5, ABHD6, ACSL1, ACSL4, AGMO, AGPAT5, ANG, APOA1, APOA2, APOA4, APOA5, APOB, APOBR, APOC1, APOC2, APOC3, APOE, APOH, ATG14, AVIL, AWAT2, C3, CAT, CAV1, CAV3, CETP, CNEP1R1, CPS1, CPT1A, CTDNEP1, CYP2E1, DAGLA, DAGLB, DDHD2, DGAT1, DGAT2, DGAT2L6, DGKA, DGKB, DGKD, DGKE, DGKG, DGKH, DGKI, DGKK, DGKQ, DGKZ, FAAH, FABP1, FABP12, FABP2, FABP3, FABP4, FABP5, FABP6, FABP7, FABP9, FBXW7, FGF21, FITM2, G6PC1, GK, GK2, GK5, GNB3, GPAM, GPAT2, GPAT3, GPAT4, GPLD1, GPX1, INSIG1, LDLR, LIPC, LIPE, LIPF, LIPG, LIPH, LIPI, LMF1, LPGAT1, LPIN1, LPIN2, LPIN3, LPL, LYPLA2, MBOAT7, MFSD2A, MGLL, MOGAT1, MOGAT2, MOGAT3, MTTP, NKX2-3, NR1H2, NR1H3, PANK2, PCK1, PCK2, PCSK9, PGS1, PIK3CG, PLA2G15, PLA2G4A, PLAAT3, PLCE1, PLIN5, PNLIPRP2, PNPLA1, PNPLA2, PNPLA3, PNPLA4, PNPLA5, PTPN11, RGN, SCARB1, SEL1L, SERPINA12, SIK1, SIRT1, SLC22A4, SLC27A1, SLC27A5, SORL1, SREBF1, THRSP

Column: Table_1.xlsx-Sheet3-Unnamed_11
Caption: Click here for additional data file
Genes (104): AADAC, ABHD5, ACSL1, ACSL4, AGMO, APOA1, APOA2, APOA4, APOA5, APOB, APOBR, APOC1, APOC2, APOC3, APOE, APOH, ATG14, C3, CAT, CAV1, CAV3, CETP, CNEP1R1, CPS1, CPT1A, CTDNEP1, CYP2E1, DAGLB, DDHD2, DGAT1, DGAT2, FABP1, FABP12, FABP2, FABP3, FABP4, FABP5, FABP6, FABP7, FABP9, FBXW7, FGF21, FITM2, G6PC1, GK, GK2, GK5, GNB3, GPAM, GPAT2, GPAT3, GPAT4, GPLD1, GPX1, INSIG1, LDLR, LIPC, LIPE, LIPF, LIPG, LIPH, LIPI, LMF1, LPGAT1, LPIN1, LPIN2, LPIN3, LPL, MBOAT7, MFSD2A, MGLL, MOGAT1, MOGAT2, MOGAT3, MTTP, NKX2-3, NR1H2, NR1H3, PANK2, PCK1, PCK2, PCSK9, PIK3CG, PLAAT3, PLIN5, PNLIPRP2, PNPLA1, PNPLA2, PNPLA3, PNPLA4, PNPLA5, PTPN11, RGN, SCARB1, SEL1L, SERPINA12, SIK1, SIRT1, SLC22A4, SLC27A1, SLC27A5, SORL1, SREBF1, THRSP

Column: Table_1.xlsx-Sheet3-Unnamed_12
Caption: Click here for additional data file
Genes (71): AVPR1B, BPNT1, BPNT2, CALM1, CD244, FGF2, GALR2, GPER1, HRH1, IMPA1, IMPA2, INPP1, INPP4A, INPP4B, INPP5A, INPP5B, INPP5D, INPP5E, INPP5J, INPP5K, INPPL1, IP6K1, IP6K2, IP6K3, IPMK, IPPK, ISYNA1, ITPK1, ITPKA, ITPKB, ITPKC, LHCGR, MAS1, MINPP1, MIOX, MTMR2, MTMR7, NTSR1, NUDT10, NUDT11, NUDT3, NUDT4, NUDT4B, OCRL, P2RY1, P2RY6, PLCB1, PLCB2, PLCB3, PLCB4, PLCD1, PLCD3, PLCD4, PLCE1, PLCG1, PLCG2, PLCH1, PLCH2, PLCZ1, PLD4, PLEK, PPIP5K1, PPIP5K2, PTAFR, PTEN, PTH, PTH1R, PTK2B, SNCA, SYNJ1, SYNJ2

Column: Table_1.xlsx-Sheet3-Unnamed_13
Caption: Click here for additional data file
Genes (25): ABHD14B, BPNT1, BPNT2, ENPP1, PAPSS1, PAPSS2, SLC26A1, SLC26A2, SLC35B2, SLC35B3, SULT1A1, SULT1A2, SULT1A3, SULT1A4, SULT1B1, SULT1C2, SULT1C3, SULT1C4, SULT1E1, SULT2A1, SULT2B1, SULT4A1, SULT6B1, TPST1, TPST2

Column: Table_1.xlsx-Sheet3-Unnamed_14
Caption: Click here for additional data file
Genes (110): ABCD1, ABCD2, ACOX1, ADGRB1, AGTR2, AGXT2, AKT1, ALOX5, ARG2, ASS1, ATP2B4, CAV1, CCN6, CD34, CD36, CD47, CFLAR, CLCN3, CLEC7A, CLU, COA8, CTNS, CX3CR1, CYB5B, CYB5R3, CYBA, CYP1A1, CYP1A2, CYP1B1, DDAH1, DDAH2, DNM2, DUOX1, DUOX2, DUOXA1, DUOXA2, DYNLL1, EDN1, FYN, GBF1, GCH1, GCHFR, GLA, GRIN1, HBB, HDAC4, HSP90AA1, HSP90AB1, ICAM1, IFNG, IL10, IL1B, INAVA, INS, INSR, ITGB2, JAK2, KHSRP, KLF2, KLF4, MAOB, MMP8, MPO, MPV17L, MT-CO2, MTARC1, MTARC2, MTOR, NOS1, NOS1AP, NOS2, NOS3, NOX4, NQO1, P2RX4, PAGE4, PARK7, PIKFYVE, PKD2, PPARA, PTGIS, PTGS2, PTK2B, PTX3, RAB27A, RAC1, RGN, ROCK2, RORA, SIRPA, SLC18A2, SLC25A33, SLC30A10, SLC5A3, SMAD3, SNCA, SOD1, SOD2, SPHK2, SPR, TICAM1, TLR4, TLR6, TNF, TRAP1, TSPO, UCP1, WDR35, ZC3H12A, ZNF205

Column: Table_1.xlsx-Sheet3-Unnamed_15
Caption: Click here for additional data file
Genes (99): ACADSB, AIFM1, AIFM2, ALDH5A1, AOX1, BDNF, BID, CCNB1, CDK1, COQ7, COQ9, COX10, COX4I1, COX5A, COX5B, COX6A2, COX6C, COX7A2L, COX7B2, COX7C, COX8A, COXFA4L2, CYB561, CYBA, CYBB, CYC1, CYCS, D2HGDH, DLD, DNAJC15, ETFA, ETFB, ETFDH, FDX1, GLRX2, GLRX3, GLRX5, GPD1, GRXCR1, GSR, IMMP2L, ISCU, MECP2, MTCH2, MYBBP1A, NDUFA10, NDUFA12, NDUFA5, NDUFA7, NDUFA8, NDUFAF1, NDUFAF2, NDUFB3, NDUFB6, NDUFB8, NDUFB9, NDUFC2-KCTD14, NDUFS1, NDUFS2, NDUFS4, NDUFS6, NDUFS8, NDUFV1, NDUFV2, NDUFV3, NQO1, NQO2, PARK7, PINK1, POLG2, POR, PPARGC1A, PTGES2, SCO2, SDHA, SDHAF2, SDHB, SDHC, SDHD, SH3BGRL2, SLC1A3, SLC25A12, SLC25A18, SLC37A2, SNCA, SOD2, STEAP4, SURF1, TXNRD2, UQCC3, UQCR10, UQCR11, UQCRB, UQCRC1, UQCRFS1, UQCRHL, UQCRQ, WDR93, XDH

Column: Table_1.xlsx-Sheet3-Unnamed_16
Caption: Click here for additional data file
Genes (19): CTNS, DUOXA1, DUOXA2, FYN, HDAC6, HP, MMP3, MPV17L, MT-CO2, NNT, NOXA1, NOXO1, PINK1, PRDX2, RAC1, RAC2, SNCA, SOD2, ZNF205

Column: Table_1.xlsx-Sheet3-Unnamed_17
Caption: Click here for additional data file
Genes (7): CYBA, CYBB, NCF1, NCF2, NCF4, RAC1, RAC2

Column: Table_1.xlsx-Sheet3-Unnamed_18
Caption: Click here for additional data file
Genes (16): ABR, ANXA3, BCR, CD177, DNASE1, DNASE1L1, FCER1G, ITGAM, ITGB2, MYO1G, PRAM1, PTAFR, STX11, SYK, TYROBP, VAMP7

Column: Table_1.xlsx-Sheet3-Unnamed_19
Caption: Click here for additional data file
Genes (6): CD177, ITGAM, ITGB2, PRAM1, PTAFR, SYK

Column: Table_1.xlsx-Sheet3-Unnamed_20
Caption: Click here for additional data file
Genes (7): CTSC, CTSG, ELANE, HEXB, MPO, PRSS57, PRTN3

Column: Table_1.xlsx-Sheet3-Unnamed_21
Caption: Click here for additional data file
Genes (8): CAMP, CYBA, CYBB, LCN2, LTF, LYZL1, NCF1, NCF4

Column: Table_1.xlsx-Sheet3-Unnamed_22
Caption: Click here for additional data file
Genes (5): CEACAM20, ITGAM, MMP8, MMP9, SLC11A1

Column: Table_1.xlsx-Sheet3-Unnamed_23
Caption: Click here for additional data file
Genes (15): CD63, CD93, CR1L, CR2, CYBB, FCGR2C, FPR1, FUT4, ITGAM, MME, MMP25, SCAMP1, SLC11A2, STXBP4, VAMP2

Column: Table_1.xlsx-Sheet3-Unnamed_24
Caption: Click here for additional data file
Genes (10): CEBPA, CEBPB, CEBPE, GATA2, GFI1, IRF8, LYL1, PLAGL2, RUNX1, SPI1

Column: Table_1.xlsx-Sheet3-Unnamed_25
Caption: Click here for additional data file
Genes (58): C5AR1, CCL1, CCL11, CCL17, CCL19, CCL2, CCL20, CCL21, CCL22, CCL24, CCL25, CCL26, CCL3L3, CCL4L1, CCL5, CCL7, CCL8, CKLF, CSF3R, CX3CL1, CXADR, CXCL10, CXCL13, CXCL3, CXCL6, CXCL9, CXCR1, CXCR2, EDN3, FCER1G, FCGR2C, GBF1, IFNG, IL17B, IL1B, IL1RN, IL38, ITGA1, ITGA9, ITGAM, ITGB2, LGALS3, NCKAP1L, PDE4D, PF4V1, PLA2G2C, PPBP, PREX1, PRKCA, S100A8, S100A9, SLC37A4, SPP1, SYK, TGFB2, TREM1, VAV2, XCL1

Column: Table_1.xlsx-Sheet3-Unnamed_26
Caption: Click here for additional data file
Genes (37): ABCA1, ADGRB1, AIF1, ARHGAP12, ARHGAP25, BECN2, BIN2, CDC42, CLCN5, ELMO1, FCER1G, FCGR1A, FCGR2C, GULP1, IGLL1, ITGAM, ITGB2, MARCO, MEGF11, MFGE8, MSR1, MYH14, RAC1, RAC3, RHOBTB1, SCIN, SH3BP1, SIRPB1, THBS1, TREM2, TREML4, VAMP7, XKR4, XKR6, XKR7, XKR8, XKR9

Column: Table_1.xlsx-Sheet3-Unnamed_27
Caption: Click here for additional data file
Genes (45): ANXA2, ARG1, ASPRV1, BTG2, CCR1, CD300LF, CEBPB, CLEC4D, CLEC4E, CTSD, CXCL3, CXCR2, DUSP1, FAIM2, FPR1, FTH1, FTL, FXYD5, GDA, HACD3, HLA-E, IFITM1, IL1B, IL36G, JAML, JUNB, MAP1LC3B2, MMP8, MMP9, MSRB1, MXD4, PRR13, RDH12, RETNLB, S100A13, S100A6, SAT1, SELPLG, SLC16A3, SLC7A11, SLPI, STK17A, TIMP2, TMCC1, YPEL3

Column: Table_1.xlsx-Sheet3-Unnamed_28
Caption: Click here for additional data file
Genes (10): CD24, CD47, CXCR2, CXCR4, ICAM1, ITGA4, ITGAM, ITGAX, SELL, TLR4

Column: Table_1.xlsx-Sheet3-Unnamed_29
Caption: Click here for additional data file
Genes (247): ACIN1, ACVR1C, ADAM17, ADIPOQ, AGER, AIFM2, ANXA5, APBB2, APC2, APP, ASCL5, ATF4, BACE1, BAD, BAG1, BBC3, BECN2, BID, BIN1, BMF, BMP4, BOK, BTG2, C6, CAMK2G, CAPN1, CAPN2, CASP12, CASP2, CASP6, CASP9, CCAR2, CCL2, CCR5, CDK19, CDK5, CDKN2A, CFLAR, CIDEB, CLIP4, CLU, COL18A1, CRADD, CREB1, CRYBA1, CTLA4, CTNNA2, CTNNBL1, CTRB1, CTSD, CXCR3, CYCS, CYP1B1, DAPK2, DDX20, DDX3X, DHODH, DIABLO, DKKL1, DLC1, DNAJA1, DNAJA3, E2F1, E2F3, ECSCR, EEF1A2, EEF1E1, EI24, EIF2S1, EIF5AL1, EPHA7, ERBB4, ERCC3, F2R, FAS, FGFR3, FIS1, FNDC1, FOLH1, FOXO1, FOXO3, FRZB, GADD45G, GAL, GAPDH, GRAMD4, GRIK2, GRIK5, GRIN1, GRIN2A, GRN, GSDMA, GSK3B, HCAR3, HDAC2, HDAC5, HIF1A, HIP1, HLA-E, HPGD, IL20RA, INCA1, IP6K3, JMY, KLF11, LATS1, LPAR1, LTA, LTK, LYN, MAGED1, MALT1, MAP2K4, MAP2K6, MAP2K7, MAP3K10, MAP3K11, MAP3K5, MAPK9, MCL1, MELK, MMP2, MMP9, MUSK, MYBBP1A, MYBL2, MYC, NACC1, NCF2, NEURL1, NEUROD1, NFKBID, NLRC4, NLRP2, NOD1, NQO2, NR3C1, NUPR1, OPTN, OSM, P2RX1, P2RX7, PAK2, PAK3, PAWR, PDCD5, PDCD6, PDE5A, PDIA3, PHLDA2, PIAS4, PIK3CB, PIN1, PIP5KL1, PLA2G4F, PLAGL2, PLSCR1, POU4F3, PPARG, PPM1F, PPP1CC, PPP2CB, PPP2R1A, PPP2R2D, PRELID1, PRKCI, PRKDC, PRKRA, PRMT2, PSEN2, PTPN2, RALBP1, RASSF4, RASSF6, RBCK1, RBM10, REST, RGCC, RHOA, RIPK1, RIPK2, RIPK3, RNF122, RNF183, ROBO1, RPS27L, RPS7, S100A8, SCIN, SFPQ, SFRP1, SFRP4, SIAH1, SIRT1, SLC11A2, SLC9A1, SLK, SORT1, SP110, SPHK2, SPOPL, SRPX, ST18, STAT1, STK17A, STK3, STYXL1, SUDS3, SYK, TEX261, TFPT, TGFB1, TGFB2, TGFB3, TGM2, TIMP3, TNF, TNFRSF10B, TNFRSF12A, TNFRSF1A, TNFRSF1B, TNFSF10, TOP2A, TP53, TP73, TRAF2, TRAF7, TRPM7, TRPV1, TSPO, TYROBP, UBB, UBE2M, WDR35, WNT11, WNT3A, WNT5B, WT1, WWOX, XBP1, XDH, ZBTB16, ZC3H12D, ZC3H8, ZMAT3, ZNF578, ZNF622
